Paper: PMC5590001
Gene lists read by software from the paper's tables and supplementary files (Rummagene). Names were converted to human gene symbols, whatever the organism studied; row order is not kept.

Column: bjc2017263x1.docx-2-Unnamed_0
Caption: Click here for additional data file
Genes (96): AMBRA1, APOL2, ARNT, ARSA, ATF4, ATF6, ATG16L1, ATG16L2, ATG2A, ATG2B, ATG3, ATG4A, ATG5, ATG7, ATG9A, ATIC, BAK1, BAX, BCL2, BCL2L1, BECN1, BIRC5, BNIP1, BNIP3, BNIP3L, CAPN1, CAPN2, CASP1, CASP3, CASP4, CASP8, CCL2, CD46, CDKN1B, CDKN2A, CHMP2B, CTSB, CTSL, DAPK1, DDIT3, DIRAS3, EEF2K, EGFR, EIF2AK2, EIF2S1, EIF4G1, ERN1, FKBP1A, FKBP1B, FOXO1, FOXO3, GABARAPL1, GABARAPL2, GAPDH, GOPC, GRID2, HSPA5, IKBKE, KIF5B, LAMP1, LAMP2, LTA, MAP1LC3A, MAP1LC3B, MAPK9, MTMR14, MTOR, NAF1, NAMPT, NFE2L2, NPC1, PARP1, PEX14, PEX3, PIK3C3, PINK1, PRKAB1, PRKCQ, PTEN, RAB24, RAF1, RB1CC1, RELA, RGS19, RPS6KB1, SESN2, SIRT2, SPHK1, SQSTM1, SUPT20H, TM9SF1, TMEM74, ULK1, UVRAG, VAMP3, VAMP7
